Paper: PMC6814850
Gene lists read by software from the paper's tables and supplementary files (Rummagene). Names were converted to human gene symbols, whatever the organism studied; row order is not kept.

Column: LSA-2019-00495_Supplemental_Data_2.xls-DatasetS2-x
Genes (649): AAMP ABCA1 ABCG1 ACAP1 ACE2 ACHE ADAM10 ADAR ADCY8 ADIPOQ ADRB2 AGER AHSG AICDA AIM2 AIMP1 AIP AIRE AKAP10 AKNA AKT1 AMFR ANGPT1 ANKRD17 ANO6 ANXA1 ANXA4 AP3B1 APCS AQP3 ARF6 ARG1 ARRB2 ASCC3 ATF2 ATF3 ATG16L1 ATG5 AXL BCAR1 BCL10 BCL2 BCL2A1 BDKRB2 BGN BID BIRC5 BMX BST2 C1QB C1QC C3 C4BPA C4BPB C5 C6 C7 C8A C8B C8G C9 CALCOCO2 CAMK2A CAMKK2 CAMP CAPRIN1 CARD6 CARD9 CASP1 CASP10 CASP4 CASP7 CASP8 CAV1 CBL CCDC88A CCL1 CCL17 CCNA2 CCNT1 CCR3 CCR4 CCR7 CD14 CD180 CD1D CD200 CD22 CD27 CD274 CD300A CD300LF CD36 CD53 CD5L CD63 CD8A CDK6 CEBPE CFLAR CFP CFTR CHGA CHUK CISH CLEC1B CLEC4E CLEC6A CLEC7A CLEC9A CLTC CMA1 CNOT4 CNOT8 CNPY3 COLEC12 COPS8 CORO2A CR2 CREB1 CSF2RB CSK CTCF CTLA4 CTNNAL1 CTNNB1 CTSB CTSG CTSH CTSK CTSS CXCL10 CXCL14 CXCL9 CXCR3 CXCR4 CYBA CYBB CYLD CYTIP DAB2IP DCD DCN DDIT3 DDX1 DDX21 DDX3X DDX41 DDX60L DHCR24 DHX33 DHX36 DHX9 DICER1 DLK1 DNM1L DOK3 DUOX1 DUOX2 DUSP10 DUSP16 DYNC2I2 ECSIT EDIL3 EFTUD2 EGFR EHMT2 EIF2AK2 ELANE ELAVL1 ELF1 ELF4 ELMOD2 ELP2 EPOR EPS8 ERAP1 ERN1 ETS1 F11 F2R F2RL2 FANCC FBXW5 FCN2 FCN3 FLI1 FLT4 FOXA2 FOXO3 FREM1 FXR1 GAB1 GATA4 GATA6 GLI1 GNAI2 GNAI3 GP2 GPSM1 GRK5 GRN GSK3B HACE1 HAMP HDAC11 HERC5 HIF1A HIF1AN HMOX1 HRG HRH4 HSF1 HSP90B1 HSPA14 HSPBP1 ICAM1 IDO1 IFI16 IFIH1 IFIT2 IFIT3 IFIT5 IFNG IFNGR1 IFNGR2 IFRD1 IGF1 IKBKB IKBKE IL10 IL12A IL12B IL15 IL17A IL17C IL17F IL17RE IL18R1 IL19 IL1A IL1B IL1R1 IL1R2 IL1RAPL1 IL2 IL21 IL22 IL22RA2 IL23A IL25 IL27 IL2RB IL31 IL33 IL36R IL4R IL6ST IL7R IL9 ILF3 IMPDH2 ING4 INPP5D INSIG1 IP6K1 IRAK1BP1 IRAK2 IRAK4 IRF2 IRF3 IRF4 IRF5 IRF6 IRF7 IRF8 IRF9 ISG20 ITCH ITGA3 ITGAM ITGAV ITGB1 ITGB2 ITPR1 ITPR3 JAK1 JAK3 JAM3 JMJD6 KAT2B KCNJ8 KITLG KLK1 KPNA1 LAT LEP LGALS3 LGALS4 LGALS8 LGMN LPCAT2 LRRFIP2 LRRK2 LST1 LY96 LYN MAFB MALT1 MAP1LC3C MAP2K1 MAP2K6 MAP2K7 MAP3K1 MAP3K12 MAP3K14 MAP3K4 MAP3K5 MAP3K7 MAP3K8 MAPK1 MAPK14 MAPK8 MAPK9 MAPKAPK2 MARCHF5 MARCO MASP1 MERTK MFN1 MFN2 MID1 MIF MKNK1 MLST8 MMP7 MMP9 MSR1 MST1R MTA1 MUC1 MUL1 MX2 MYD88 MYH9 NCKAP1L NFAT5 NFATC2 NFATC3 NFATC4 NFE2L2 NFIL3 NFKB1 NFKB2 NFKBIA NFKBIE NFKBIZ NKIRAS1 NKIRAS2 NLRC3 NLRC5 NLRP1 NLRP11 NLRP12 NLRP13 NLRP14 NLRP3 NLRP4 NLRP5 NLRP6 NLRX1 NOD1 NOD2 NOS2 NOTCH1 NOX1 NOXA1 NR1H3 NR1H4 NR3C1 NR4A3 NRAS NUMB NUMBL NUP153 NUP214 OAS1 OAS2 OAS3 OLFM4 OTUB2 OTUD5 OTUD7B P2RX7 PACSIN1 PARD3 PCBP1 PDCD1LG2 PDE12 PELI2 PELI3 PGLYRP1 PGLYRP2 PGLYRP4 PIAS1 PIAS2 PIAS3 PIAS4 PIK3AP1 PIK3C3 PIK3CA PIK3CB PIK3R1 PKLR PKN1 PLA2G2A PLA2G4A PLAUR PLCG2 PLEC PLK1 PLSCR1 PLTP PML POLR2F PPARG PPARGC1A PPARGC1B PPP1CA PPP3CA PPP4C PQBP1 PRKACA PRKCA PRKCD PRKCE PRKDC PRKRA PRMT1 PRTN3 PSEN2 PSMA7 PSTPIP1 PTCH1 PTGES PTGS2 PTK2 PTK2B PTPN6 PTPRC PYCARD RAB11A RAC2 RAD21 RAD23A RANBP9 RASGEF1B RB1 RBCK1 RCAN1 RCOR1 REL RELA RELB REST RFTN1 RGMB RGS2 RHBDF2 RICTOR RIGI RIPK1 RIPK2 RNASEL RNF135 RNF41 RORA RORC RPS6KA5 RSAD2 RUNX3 RUSC1 RXRA S100A12 S100A9 SAMHD1 SCAF11 SCAMP5 SCARB1 SCARF1 SCN5A SDC4 SELE SEMA3A SERPINB9 SERPINE1 SERPING1 SFTPD SH2D1A SHARPIN SIAH1 SIAH2 SIGIRR SIGLEC1 SIGLEC10 SIGLEC11 SIGLEC15 SKP2 SLAMF1 SLAMF6 SLAMF7 SLAMF9 SLC15A4 SLC22A3 SLX4 SMAD3 SMAD4 SMAD6 SMARCA2 SMARCA4 SMARCE1 SMPDL3B SNAP23 SNCA SNX27 SOCS2 SOCS3 SOCS6 SPHK1 SPI1 SPINK5 SPP1 SQSTM1 SRC SREBF1 SREBF2 STAP2 STAT1 STAT3 STAT4 STAT5A STAT5B STAT6 STIM1 STING1 STMN1 STUB1 SUGT1 SYK SYP TANK TAX1BP1 TBK1 TBKBP1 TCF4 TET2 THBS1 THRB TICAM1 TIPE2 TLR3 TLR8 TNF TNFAIP3 TNFRSF18 TNFRSF1A TNFRSF1B TNFRSF9 TNFSF10 TNFSF11 TNIP1 TNIP3 TNK1 TOLLIP TP53 TP63 TP73 TPP2 TRADD TRAF1 TRAF2 TRAF3 TRAF5 TRAF6 TRAFD1 TRAIP TRAT1 TREM2 TRIB2 TRIB3 TRIM14 TRIM15 TRIM21 TRIM22 TRIM23 TRIM24 TRIM25 TRIM26 TRIM27 TRIM28 TRIM32 TRIM36 TRIM37 TRIM38 TRIM42 TRIM45 TRIM55 TRIM58 TRIM62 TRIM63 TRIM65 TRIM66 TRIM7 TRIM71 TRIM8 TRIM9 TRPM2 TRPV2 TSC1 TSC22D3 TUFM TYK2 TYRO3 UBD UBQLN1 UCP2 ULK1 UNC5CL UNC93B1 USP2 USP4 USP7 VDR VEGFA VEGFC VLDLR VPS45 WDR62 WFDC12 WNT2B XDH YY1 ZBP1 ZBTB16 ZC3H12A ZC3HAV1 ZFPM1 ZFPM2 ZMYND11
